Paper: PMC11821495
Gene lists read by software from the paper's tables and supplementary files (Rummagene). Names were converted to human gene symbols, whatever the organism studied; row order is not kept.

Column: DataSheet1.pdf-0-Gene_symbol
Genes (9): HSPD1, MBP, MOG, PGAM1, S100A1, CRYAB, CLDN11, HEPACAM, TPO

Column: DataSheet1.pdf-1-Gene_symbol
Genes (8): NKG7, EOMES, CD244, FGFBP2, GNLY, PLEK, GAPDH, GZMB

Column: DataSheet1.pdf-5-Gene_symbol; DataSheet1.pdf-6-Gene_symbol
Genes (38): GNA12, ABCG1, FGL2, ZBTB5, SMG8, TMEM208, TLR10, TCAF2, RNF41, TGFBR1, DYNLL1, SH2B3, HIP1R, VPS45, RELB, TREML2, CMTM6, SNX9, ID3, CXCL16, GRAP2, CREM, ICOSLG, RHOG, OAS1, IRF2, CD180, DTX4, ZXDA, TRAF4, CASP9, NFKBID, LANCL2, TOPORS, KDM6B, SRGAP2C, RASGEF1B, SLC49A4
